Gene lists read by software from the paper's tables and supplementary files (Rummagene). Names were converted to human gene symbols, whatever the organism studied; row order is not kept.

Genes (18): C1QA C1QB C1R C1S C2 C3 C5 C5AR1 C6 C7 C8B CD46 CD55 CD59 CFB CFD CFH CFI
Column: v1.xml-Table_I-Complement_Gene

Paper: PMC7703597
